Source: Rummagene, which extracts columns of genes from supplementary tables. Genes are given as human symbols even where the study used another organism, and not in the table's order.

Genes (14): ERBB2 GGA3 GRB2 GRB7 MIEN1 MIF4GD MRPS7 PGAP3 PNMT PPP1R1B SLC25A19 SP2 STARD3 TCAP
Column: Table_2.xlsx-HER2_17q-Genes
Caption: negative log in the p-values. The full list of molecular functions is saved in **Supplemental Data Table 2**  Click here for additional data file

Genes (10): ANO1 CCND1 CTTN FADD FGF19 FGF3 FGF4 IGHMBP2 PPFIA1 TPCN2
Column: Table_2.xlsx-LumA_Th2_11q-Genes; Table_2.xlsx-SeleccionGenes-Th2_LumA_11q
Caption: negative log in the p-values. The full list of molecular functions is saved in **Supplemental Data Table 2**  Click here for additional data file

Genes (13): ERBB2 GGA3 GRB2 GRB7 MIEN1 MIF4GD MRPS7 PGAP3 PNMT PPP1R1B SLC25A19 STARD3 TCAP
Column: Table_2.xlsx-SeleccionGenes-Th2_HER2_17q
Caption: negative log in the p-values. The full list of molecular functions is saved in **Supplemental Data Table 2**  Click here for additional data file

Genes (76): ANGPT1 APOH ATP6V0D2 ATP6V1C1 AZIN1 CA1 CA13 CA2 CA3 CA4 CCND1 CCNE2 CHMP4C CPNE3 CTTN DCSTAMP DERL1 DSCC1 EIF3E EIF3H ENPP2 ERBB2 ESRP1 EXT1 FABP12 FABP4 FABP5 FABP9 FADD FGF19 FGF3 FGF4 GDF6 GGA3 GRB2 GRB7 GRHL2 HAS2 HEY1 IGHMBP2 KCNB2 LAPTM4B LY96 MIF4GD MRPL13 MTBP MTDH MTSS1 MYC NBN NSMCE2 OSR2 PITPNC1 POLR2K PRKCA RAD21 RAD54B RIMS2 RIPK2 RNF139 RPS6KB1 SACK1A SDC2 SLC25A19 SLC26A7 SLC30A8 SNX16 STK3 TERF1 TMEM65 TRIB1 TRPS1 TSPYL5 UBE2W UBR5 ZNF706
Column: Table_2.xlsx-SeleccionGenes-Th2
Caption: negative log in the p-values. The full list of molecular functions is saved in **Supplemental Data Table 2**  Click here for additional data file

Genes (40): ADAMTSL4 AKR1C4 ANP32E APH1A ARNT BNIPL CAMK1D CCDC3 CELF2 CELF3 CERS2 CTSK CTSS ECM1 HORMAD1 MCL1 MLLT11 MTMR11 NET1 NUDT5 OAZ3 OTUD7B PI4KB PIP5K1A POGZ PRPF3 PSMB4 PSMD4 RORC S100A10 SCNM1 SEC61A2 SETDB1 SF3B4 SNX27 TARS2 THEM4 THEM5 USP6NL VPS72
Column: Table_2.xlsx-SeleccionGenes-Treg_Basal
Caption: negative log in the p-values. The full list of molecular functions is saved in **Supplemental Data Table 2**  Click here for additional data file

Genes (30): ACE APPBP2 BCAS3 CCDC47 CLTC CSH1 CSH2 CSHL1 CYB561 DDX42 DDX5 ERN1 FTSJ3 GH1 GH2 ICAM2 MAP3K3 MILR1 POLG2 PPM1D PSMC5 PTRH2 RNFT1 RPS6KB1 SCN4A SMARCD2 STRADA TANC2 TUBD1 VMP1
Column: Table_2.xlsx-SeleccionGenes-CD8_LumB
Caption: negative log in the p-values. The full list of molecular functions is saved in **Supplemental Data Table 2**  Click here for additional data file

Genes (8): ACE CD160 DCSTAMP ICAM2 IL2RA MILR1 SLAMF6 SLAMF8
Column: Table_8.xlsx-Hoja1-Kaplan-Meier_Plotter; Table_7.xlsx-Hoja1-Supplemental_Data_Table_7
Caption: MILR1, while IL2RA is associated with poor outcome in RFS using gene chip ( **Supplemental Data Table 8**)  Click here for additional data file

Genes (136): ADAMTSL4 ADSS2 AHCTF1 AKT3 ANP32E ANXA9 APH1A ARNT BNIPL C2CD4D CA14 CDC42SE1 CELF3 CEP170 CERS2 CGN CHML CHRM3 CNST COX20 CTSK CTSS DESI2 DRC8 ECM1 ENSA EXO1 FH FMN2 GABPB2 GCSAML GOLPH3L HNRNPU HORMAD1 KIF26B KMO LINGO4 LYPD8 LYSMD1 MAP1LC3C MCL1 MINDY1 MLLT11 MRPL9 MRPS21 NLRP3 OAZ3 OPN3 OR11L1 OR13G1 OR14A16 OR14C36 OR14I1 OR1C1 OR2AK2 OR2B11 OR2C3 OR2G2 OR2G3 OR2G6 OR2L13 OR2L2 OR2L3 OR2L5 OR2L8 OR2M2 OR2M3 OR2M4 OR2M5 OR2M7 OR2T1 OR2T10 OR2T11 OR2T12 OR2T2 OR2T27 OR2T29 OR2T3 OR2T33 OR2T34 OR2T35 OR2T4 OR2T5 OR2T6 OR2T8 OR2W3 OR6F1 PGBD2 PI4KB PIP5K1A PLD5 PLEKHO1 POGZ PRPF3 PRUNE1 PSMB4 PSMD4 RFX5 RGS7 RIIAD1 RORC RPRD2 RYR2 S100A10 SCCPDH SCNM1 SDCCAG8 SELENBP1 SEMA6C SETDB1 SH3BP5L SMYD3 SNX27 SV2A TARS2 TDRKH TFB2M THEM4 THEM5 TIPE2 TMOD4 TRIM58 TUFT1 VPS45 VPS72 WDR64 ZBTB18 ZNF124 ZNF496 ZNF669 ZNF670 ZNF672 ZNF687 ZNF692 ZNF695 ZP4
Column: Table_4.xlsx-Basal-Basophils
Caption: (561) and Type 2 T-helper cells (539), followed by CD4+ mem T-cells (531 genes). **Supplemental Data Table 4**  Click here for additional data file

Genes (11): ADARB2 DIP2C GTPBP4 IDI1 IDI2 LARP4B PFKP PITRM1 TUBB8 WDR37 ZMYND11
Column: Table_4.xlsx-Basal-B-cells
Caption: (561) and Type 2 T-helper cells (539), followed by CD4+ mem T-cells (531 genes). **Supplemental Data Table 4**  Click here for additional data file

Genes (38): ACKR1 APCS ATP1A2 ATP1A4 CADM3 CASQ1 CD84 CFAP45 COPA CRP DCAF8 DUSP23 FCER1A FCRL6 IGSF8 IGSF9 KCNJ10 KCNJ9 KIRREL1 LMX1A NCSTN NHLH1 NOS1AP NUF2 OR10J1 OR10J5 PEA15 PEX19 PIGM RGS4 RGS5 SLAMF1 SLAMF6 SLAMF8 SLAMF9 TAGLN2 VANGL2 VSIG8
Column: Table_4.xlsx-Basal-Natural_killer_T-cells
Caption: (561) and Type 2 T-helper cells (539), followed by CD4+ mem T-cells (531 genes). **Supplemental Data Table 4**  Click here for additional data file

Genes (116): ADAMTSL4 ADARB2 AKR1C1 AKR1C2 AKR1C3 AKR1C4 AKR1C8 AKR1E2 ANKRD16 ANP32E ANXA9 APH1A ARNT ASB13 ATP5F1C BNIPL C2CD4D CA14 CALML3 CALML5 CAMK1D CCDC3 CCNE1 CDC123 CDC42SE1 CELF2 CELF3 CERS2 CGN CTSK CTSS DHTKD1 DIP2C ECHDC3 ECM1 ENSA FBH1 GABPB2 GATA3 GDI2 GOLGA7 GOLPH3L GTPBP4 HORMAD1 IDI1 IDI2 IL15RA IL2RA ITIH2 ITIH5 KIN KLF6 LARP4B LINGO4 LYSMD1 MCL1 MINDY1 MLLT11 MRPL9 MRPS21 MTMR11 NET1 NUDT5 OAZ3 OPTN OTUD7B PFKFB3 PFKP PI4KB PIP5K1A PITRM1 PLEKHA2 PLEKHO1 POGZ PRKCQ PROSER2 PRPF3 PRUNE1 PSMB4 PSMD4 RBM17 RFX5 RIIAD1 RORC RPRD2 S100A10 SCNM1 SEC61A2 SELENBP1 SEMA6C SETDB1 SF3B4 SFMBT2 SNX27 SV2A TACC1 TAF3 TARS2 TASOR2 TDRKH THEM4 THEM5 TIPE2 TMOD4 TUBAL3 TUBB8 TUFT1 UCN3 UPF2 URI1 USP6NL VPS45 VPS72 WDR37 ZMYND11 ZNF687
Column: Table_4.xlsx-Basal-Regulatory_T-cells
Caption: (561) and Type 2 T-helper cells (539), followed by CD4+ mem T-cells (531 genes). **Supplemental Data Table 4**  Click here for additional data file

Genes (253): ACP6 ADAMTSL4 ADARB2 ADIPOR2 AKAP3 AKR1C1 AKR1C2 AKR1C3 AKR1C4 AKR1C8 AKR1E2 ANKRD16 ANKRD34A ANKRD35 ANP32E ANXA9 AP3M2 APH1A ARNT ASB13 ATP5F1C B4GALNT3 BCL9 BNIPL BOLA1 C2CD4D CA14 CACNA1C CACNA2D4 CALML3 CALML5 CAMK1D CCDC3 CCDC77 CD160 CDC123 CDC42SE1 CELF2 CELF3 CERS2 CGN CHD1L CHTOP CRCT1 CRNN CTSK CTSS DCP1B DHTKD1 DIP2C DKK4 DYRK4 ECHDC3 ECM1 ENSA ERC1 FBH1 FCGR1A FLG FLG2 FMO5 GABPB2 GATA3 GDI2 GJA5 GJA8 GOLPH3L GPAT4 GPHRA GPHRB GTPBP4 H2AC18 H2AC20 H2AC21 H2BC18 H2BC21 H3C13 H3C15 H4C14 HJV HORMAD1 HRNR IDI1 IDI2 IKBKB IL15RA IL2RA ILF2 INTS3 IQSEC3 ITGA10 ITIH2 ITIH5 IVL KDM5A KIN KLF6 KPRP LARP4B LCE1A LCE1B LCE1C LCE1D LCE1E LCE1F LCE2A LCE2B LCE2C LCE2D LCE3A LCE3B LCE3C LCE3D LCE3E LCE4A LCE5A LCE6A LELP1 LINGO4 LIX1L LRTM2 LYSMD1 MCL1 MINDY1 MLLT11 MRPL9 MRPS21 MTMR11 NBPF10 NBPF11 NBPF12 NBPF14 NBPF15 NBPF20 NBPF8 NBPF9 NET1 NINJ2 NOTCH2 NPR1 NUDT17 NUDT5 OAZ3 OPTN OTUD7B PDE4DIP PDZK1 PEX11B PFKFB3 PFKP PGLYRP3 PGLYRP4 PI4KB PIAS3 PIP5K1A PITRM1 PLAT PLEKHO1 POGZ POLB POLR3C POLR3GL PPIAL4A PPIAL4D PPIAL4G PRKAB2 PRKCQ PROSER2 PRPF3 PRR9 PRUNE1 PSMB4 PSMD4 RAD51AP1 RAD52 RBM17 RBM8A RFX5 RIIAD1 RNF115 RORC RPRD2 RPTN RUMY2 RUMY3 RUMY4 S100A1 S100A10 S100A11 S100A12 S100A13 S100A14 S100A16 S100A2 S100A3 S100A4 S100A5 S100A6 S100A7 S100A7A S100A8 S100A9 SCNM1 SEC22B SEC61A2 SELENBP1 SEMA6C SETDB1 SF3B4 SFMBT2 SLC20A2 SLC27A3 SLC6A12 SLC6A13 SMCP SNAPIN SNX27 SPRR1A SPRR1B SPRR2A SPRR2B SPRR2D SPRR2E SPRR2F SPRR2G SPRR3 SPRR4 SV2A TAF3 TARS2 TASOR2 TCHH TCHHL1 TDRKH THEM4 THEM5 TIPE2 TMOD4 TUBAL3 TUBB8 TUFT1 TXNIP UCN3 UPF2 USP6NL VDAC3 VPS45 VPS72 WDR37 WNK1 ZMAT4 ZMYND11 ZNF687
Column: Table_4.xlsx-Basal-Type_1_T-helper_cells
Caption: (561) and Type 2 T-helper cells (539), followed by CD4+ mem T-cells (531 genes). **Supplemental Data Table 4**  Click here for additional data file

Genes (72): ADAM2 ADARB2 ADIPOR2 AKAP3 AKR1C1 AKR1C2 AKR1C3 AKR1C4 AKR1C8 AKR1E2 ANKRD16 ASB13 ATP5F1C B4GALNT3 CACNA1C CACNA2D4 CALML3 CALML5 CAMK1D CCDC3 CCDC77 CDC123 CELF2 DCP1B DHTKD1 DIP2C DYRK4 ECHDC3 ERC1 ETV6 FBH1 GATA3 GDI2 GTPBP4 IDI1 IDI2 IL15RA IL2RA IQSEC3 ITIH2 ITIH5 KDM5A KIN KLF6 LARP4B LRTM2 NET1 NINJ2 NUDT5 OPTN PFKFB3 PFKP PITRM1 PRKCQ PROSER2 RAD51AP1 RAD52 RBM17 SEC61A2 SFMBT2 SLC6A12 SLC6A13 TAF3 TASOR2 TUBAL3 TUBB8 UCN3 UPF2 USP6NL WDR37 WNK1 ZMYND11
Column: Table_4.xlsx-Basal-Type_2_T-helper_cells
Caption: (561) and Type 2 T-helper cells (539), followed by CD4+ mem T-cells (531 genes). **Supplemental Data Table 4**  Click here for additional data file

Genes (52): AARD ABRA ANGPT1 ANKRD46 AZIN1 BAALC CTHRC1 DCAF13 DCSTAMP DPYS EIF3E EIF3H EMC2 ENY2 EXT1 FBXO43 FZD6 GRHL2 KLF10 LRP12 MED30 MTERF3 MYC NCALD NUDCD1 ODF1 OXR1 PABPC1 PKHD1L1 POLR2K PPM1E PTDSS1 RAD21 RIMS2 RNF19A RRM2B RSPO2 SAMD12 SLC25A32 SLC26A7 SLC30A8 SNX31 SPAG1 TMEM74 TRHR TRPS1 UBR5 UQCRB UTP23 YWHAZ ZFPM2 ZNF706
Column: Table_4.xlsx-HER2-Type_1_T-helper_cells
Caption: (561) and Type 2 T-helper cells (539), followed by CD4+ mem T-cells (531 genes). **Supplemental Data Table 4**  Click here for additional data file

Genes (22): ATG5 ERBB2 GGA3 GRB2 GRB7 MIEN1 MIF4GD MRPS7 NOTCH2 PDSS2 PGAP3 PNMT PPP1R1B RTN4IP1 RUMY3 SCML4 SLC25A19 SOBP SP2 SRGAP2B STARD3 TCAP
Column: Table_4.xlsx-HER2-Type_2_T-helper_cells
Caption: (561) and Type 2 T-helper cells (539), followed by CD4+ mem T-cells (531 genes). **Supplemental Data Table 4**  Click here for additional data file

Genes (15): ANO1 CCND1 CTTN FADD FGF19 FGF3 FGF4 IGHMBP2 LTO1 MRGPRD MRGPRF MYEOV PPFIA1 SHANK2 TPCN2
Column: Table_4.xlsx-LumA-Natural_killer_T-cells; Table_4.xlsx-LumA-Type_1_T-helper_cells; Table_4.xlsx-LumA-Type_2_T-helper_cells; Table_3.xlsx-Hoja1-LumA
Caption: (561) and Type 2 T-helper cells (539), followed by CD4+ mem T-cells (531 genes). **Supplemental Data Table 4**  Click here for additional data file

Genes (14): ANKRD46 COX6C FBXO43 GRHL2 NCALD PABPC1 POLR2K RGS22 RNF19A RRM2B SNX31 SPAG1 YWHAZ ZNF706
Column: Table_4.xlsx-LumB-B-cells
Caption: (561) and Type 2 T-helper cells (539), followed by CD4+ mem T-cells (531 genes). **Supplemental Data Table 4**  Click here for additional data file

Genes (417): AARD ABRA ACE ACY3 ADCK5 ADCY8 ADGRB1 AGO2 ALDH3B1 ALDH3B2 ANGPT1 ANKRD46 ANXA13 APOH APPBP2 ARC ARHGAP39 ASAP1 ATAD2 ATP6V0D2 ATP6V1C1 AZIN1 BAALC BCAS1 BCAS3 BOP1 BRIP1 CA1 CA13 CA2 CA3 CA4 CABP2 CACNG1 CACNG4 CACNG5 CALB1 CATSPERQ CCDC166 CCDC47 CCN4 CCNE2 CD79B CDH17 CDK2AP2 CEP112 CEP95 CHKA CHMP4C CHRAC1 CIBAR1 CLTC CNBD1 CNGB3 COL14A1 COL22A1 COLEC10 COMMD5 COX6C CPNE3 CPQ CPSF1 CPT1A CRISPLD1 CSH1 CSH2 CSHL1 CSMD3 CTHRC1 CYB561 CYC1 CYP11B1 CYP11B2 CYP24A1 CYRIB DCAF13 DCAF4L2 DCAF7 DCSTAMP DDX42 DDX5 DECR1 DENND3 DEPTOR DERL1 DGAT1 DHX40 DNAAF11 DPY19L4 DPYS DSCC1 E2F5 EBAG9 EEF1D EFCAB3 EFR3A EIF3E EIF3H ELOC EMC2 ENPP2 ENY2 EPPK1 ERBB2 ERN1 ESRP1 EXOSC4 EXT1 EYA1 FABP12 FABP4 FABP5 FABP9 FAM135B FAM91A1 FBXL6 FBXO32 FBXO43 FER1L6 FOXH1 FSBP FTSJ3 FZD6 GAL GDAP1 GDF6 GEM GFUS GH1 GH2 GLI4 GML GPAA1 GPIHBP1 GPR20 GPT GRB7 GRHL2 GRINA GSDMC GSDMD GSTP1 HAS2 HEATR6 HELZ HEY1 HGH1 HHLA1 HNF4G HSF1 HSF5 ICAM2 IKZF3 IL7 IMPA1 INTS2 INTS8 JPH1 JRK KCNB2 KCNH6 KCNK9 KCNQ3 KCNS2 KCNV1 KHDRBS3 KIFC2 KLF10 KLHL38 KMT5B LACTB2 LAPTM4B LIMD2 LRATD2 LRP12 LRP5 LRRC14 LRRC24 LRRC69 LRRCC1 LY6D LY6E LY6H LY6K LY96 LYNX1 LYPD2 MAF1 MAFA MAL2 MAP3K3 MAPK15 MARCHF10 MATN2 MED13 MED30 METTL2A MIEN1 MILR1 MMP16 MRC2 MRGPRF MROH1 MROH5 MROH6 MRPL13 MRPS28 MSC MTBP MTDH MTERF3 MTSS1 MYC NACA2 NAPRT NBN NCALD NCOA2 NDRG1 NDUFAF6 NDUFB9 NDUFS8 NDUFV1 NECAB1 NIPAL2 NRBP2 NSMCE2 NTAQ1 NUDCD1 NUDT8 OC90 ODF1 OPLAH OSGIN2 OSR2 OTUD6B OXR1 PABPC1 PAG1 PARP10 PDP1 PEX2 PFDN4 PGAP3 PHB1 PHF20L1 PI15 PIP4P2 PITPNC1 PITPNM1 PKHD1L1 PKIA PLEC PLEKHF2 PMP2 PNMT POLG2 POLR2K POP1 POU5F1B PPM1D PPP1R16A PPP1R1B PPP6R3 PRDM14 PRKCA PSCA PSKH2 PSMC5 PTDSS1 PTK2 PTP4A3 PTRH2 PUF60 PYCR3 RAD21 RAD54B RALYL RBM12B RDH10 RECQL4 RGS22 RHPN1 RIDA RIMS2 RIPK2 RMDN1 RNF139 RNF19A RNF43 RNFT1 RPL30 RPL7 RPL8 RPS6KB1 RRM2B RSPO2 RUNX1T1 SACK1A SACK1H SAMD12 SBSPON SCN4A SCRIB SCRT1 SCX SDC2 SHARPIN SLA SLC10A5 SLC25A32 SLC26A7 SLC30A8 SLC33A2 SLC39A4 SLC45A4 SLC52A2 SLC7A13 SLCO5A1 SLURP1 SMARCD2 SMURF2 SNTB1 SNX16 SNX31 SPAG1 SPATC1 SQLE ST3GAL1 STARD3 STAU2 STK3 STMN2 STRADA SYBU TACO1 TAF2 TANC2 TATDN1 TBC1D31 TBX10 TBX2 TBX4 TCAP TCIRG1 TERF1 TESMIN TEX2 TG THEM6 TIGD5 TLK2 TMEM64 TMEM65 TMEM67 TMEM70 TMEM71 TMEM74 TNFRSF11B TONSL TOP1MT TP53INP1 TPD52 TRAM1 TRAPPC9 TRHR TRIB1 TRIQK TRPA1 TRPS1 TSHZ2 TSNARE1 TSPYL5 TUBD1 TYW2 UBE2W UBR5 UNC93B1 UQCRB USP32 UTP23 VIRMA VMP1 VPS13B VPS28 WASHC5 WDR97 WWP1 XKR9 YPEL2 YWHAZ ZBTB10 ZC2HC1A ZC3H3 ZFAND1 ZFAT ZFHX4 ZFP41 ZFPM2 ZFTRAF1 ZHX1 ZHX2 ZNF16 ZNF217 ZNF250 ZNF251 ZNF34 ZNF517 ZNF572 ZNF623 ZNF652 ZNF696 ZNF7 ZNF704 ZNF706 ZNF707 ZPBP2
Column: Table_4.xlsx-LumB-CD4_memory_T-cells
Caption: (561) and Type 2 T-helper cells (539), followed by CD4+ mem T-cells (531 genes). **Supplemental Data Table 4**  Click here for additional data file

Genes (51): ACE APPBP2 BCAS3 BRIP1 CA4 CCDC47 CD79B CEP95 CLTC CSH1 CSH2 CSHL1 CYB561 DCAF7 DDX42 DDX5 DHX40 ERN1 FTSJ3 GH1 GH2 HEATR6 HSF5 ICAM2 INTS2 KCNH6 LIMD2 MAP3K3 MED13 MILR1 NACA2 PHB1 POLG2 PPM1D PSMC5 PTRH2 RNF43 RNFT1 RPS6KB1 SCN4A SMARCD2 SMURF2 STRADA TACO1 TANC2 TBX4 TEX2 TUBD1 USP32 VMP1 YPEL2
Column: Table_4.xlsx-LumB-CD8_T-cells
Caption: (561) and Type 2 T-helper cells (539), followed by CD4+ mem T-cells (531 genes). **Supplemental Data Table 4**  Click here for additional data file

Genes (404): AARD ABRA ACE ADCK5 ADCY8 ADGRB1 AGO2 ALDH3B1 ANGPT1 ANKRD46 ANXA13 APPBP2 ARC ARHGAP39 ASAP1 ATAD2 ATP6V0D2 ATP6V1C1 AZIN1 BAALC BCAS1 BCAS3 BOP1 BRIP1 CA1 CA13 CA2 CA3 CA4 CACNG1 CACNG4 CACNG5 CALB1 CATSPERQ CCDC166 CCDC47 CCN4 CCNE2 CD79B CDH17 CDK12 CEP112 CEP95 CHKA CHMP4C CHRAC1 CIBAR1 CLTC CNBD1 CNGB3 COL14A1 COL22A1 COLEC10 COMMD5 COX6C CPNE3 CPQ CPSF1 CRISPLD1 CSF3 CSH1 CSH2 CSHL1 CSMD3 CTHRC1 CYB561 CYC1 CYP11B1 CYP11B2 CYRIB DCAF13 DCAF4L2 DCAF7 DCSTAMP DDX42 DDX5 DECR1 DENND3 DEPTOR DERL1 DGAT1 DHX40 DNAAF11 DPY19L4 DPYS DSCC1 E2F5 EBAG9 EEF1D EFCAB3 EFR3A EIF3E EIF3H ELOC EMC2 ENPP2 ENY2 EPPK1 ERBB2 ERN1 ESRP1 EXOSC4 EXT1 EYA1 FABP12 FABP4 FABP5 FABP9 FAM135B FAM91A1 FBXL20 FBXL6 FBXO32 FBXO43 FER1L6 FOXH1 FSBP FTSJ3 FZD6 GDAP1 GDF6 GEM GFUS GH1 GH2 GLI4 GML GPAA1 GPIHBP1 GPR20 GPT GRB7 GRHL2 GRINA GSDMA GSDMB GSDMC GSDMD HAS2 HEATR6 HELZ HEY1 HGH1 HHLA1 HNF4G HSF1 ICAM2 IKZF3 IL7 IMPA1 INTS2 INTS8 JPH1 JRK KCNB2 KCNH6 KCNK9 KCNQ3 KCNS2 KCNV1 KHDRBS3 KIFC2 KLF10 KLHL38 LACTB2 LAPTM4B LIMD2 LRATD2 LRP12 LRRC14 LRRC24 LRRC3C LRRC69 LRRCC1 LY6D LY6E LY6H LY6K LY96 LYNX1 LYPD2 MAF1 MAFA MAL2 MAP3K3 MAPK15 MARCHF10 MATN2 MED1 MED13 MED24 MED30 METTL2A MIEN1 MILR1 MMP16 MRC2 MROH1 MROH5 MROH6 MRPL13 MRPS28 MSC MTBP MTDH MTERF3 MTSS1 MYC NACA2 NAPRT NBN NCALD NCOA2 NDRG1 NDUFAF6 NDUFB9 NDUFS8 NECAB1 NEUROD2 NIPAL2 NRBP2 NSMCE2 NTAQ1 NUDCD1 OC90 ODF1 OPLAH ORMDL3 OSGIN2 OSR2 OTUD6B OXR1 PABPC1 PAG1 PARP10 PDP1 PEX2 PGAP3 PHB1 PHF20L1 PI15 PIP4P2 PKHD1L1 PKIA PLEC PLEKHF2 PMP2 PNMT POLG2 POLR2K POP1 POU5F1B PPM1D PPP1R16A PPP1R1B PRDM14 PRKCA PSCA PSKH2 PSMC5 PSMD3 PTDSS1 PTK2 PTP4A3 PTRH2 PUF60 PYCR3 RAD21 RAD54B RALYL RBM12B RDH10 RECQL4 RGS22 RHPN1 RIDA RIMS2 RIPK2 RMDN1 RNF139 RNF19A RNFT1 RPL30 RPL7 RPL8 RPS6KB1 RRM2B RSPO2 RUNX1T1 SACK1A SACK1H SAMD12 SBSPON SCN4A SCRIB SCRT1 SCX SDC2 SHANK2 SHARPIN SLA SLC10A5 SLC25A32 SLC26A7 SLC30A8 SLC33A2 SLC39A4 SLC45A4 SLC52A2 SLC7A13 SLCO5A1 SLURP1 SMARCD2 SMURF2 SNTB1 SNX16 SNX31 SPAG1 SPATC1 SQLE ST3GAL1 STARD3 STAU2 STK3 STMN2 STRADA SYBU TACO1 TAF2 TANC2 TATDN1 TBC1D31 TBX2 TBX4 TCAP TCIRG1 TERF1 TEX2 TG THEM6 TIGD5 TLK2 TMEM64 TMEM65 TMEM67 TMEM70 TMEM71 TMEM74 TNFRSF11B TONSL TOP1MT TP53INP1 TPD52 TRAM1 TRHR TRIB1 TRIQK TRPA1 TRPS1 TSHZ2 TSNARE1 TSPYL5 TUBD1 TYW2 UBE2W UBR5 UQCRB USP32 UTP23 VIRMA VMP1 VPS13B VPS28 WASHC5 WDR97 WWP1 XKR9 YWHAZ ZBTB10 ZC2HC1A ZC3H3 ZFAND1 ZFAT ZFHX4 ZFP41 ZFPM2 ZFTRAF1 ZHX1 ZHX2 ZNF16 ZNF217 ZNF250 ZNF251 ZNF34 ZNF517 ZNF572 ZNF623 ZNF652 ZNF696 ZNF7 ZNF704 ZNF706 ZNF707 ZPBP2
Column: Table_4.xlsx-LumB-Macrophages
Caption: (561) and Type 2 T-helper cells (539), followed by CD4+ mem T-cells (531 genes). **Supplemental Data Table 4**  Click here for additional data file

Genes (109): ACE APOH APPBP2 ARL5C ATP6V1C1 AZIN1 BAALC BCAS1 BCAS3 BRIP1 CA4 CACNB1 CACNG1 CACNG4 CACNG5 CCDC47 CD79B CDK12 CEP112 CEP95 CLTC CSF3 CSH1 CSH2 CSHL1 CTHRC1 CYB561 CYP24A1 DCAF13 DCAF7 DCSTAMP DDX42 DDX5 DHX40 DPYS EFCAB3 ERBB2 ERN1 FBXL20 FTSJ3 FZD6 GH1 GH2 GRB7 GSDMA GSDMB HEATR6 HELZ HSF5 ICAM2 IKZF3 INTS2 KCNH6 KLF10 LIMD2 LRP12 LRRC3C MAP3K3 MARCHF10 MED1 MED13 MED24 METTL2A MIEN1 MILR1 MRC2 NACA2 NEUROD2 ODF1 ORMDL3 PFDN4 PGAP3 PHB1 PITPNC1 PLXDC1 PNMT POLG2 PPM1D PPP1R1B PRKCA PSMC5 PSMD3 PTRH2 RIMS2 RNF43 RNFT1 RPS6KB1 SCN4A SLC25A32 SMARCD2 SMURF2 STARD3 STRADA TACO1 TANC2 TBX2 TBX4 TCAP TEX2 THRA TLK2 TSHZ2 TUBD1 USP32 VMP1 YPEL2 ZNF217 ZNF652 ZPBP2
Column: Table_4.xlsx-LumB-Natural_killer_T-cells
Caption: (561) and Type 2 T-helper cells (539), followed by CD4+ mem T-cells (531 genes). **Supplemental Data Table 4**  Click here for additional data file

Genes (166): ABRA ACY3 ADGRB1 AGO2 AIP ALDH3B1 ALDH3B2 ANKRD46 ARC ATP6V0D2 AZIN1 CABP2 CABP4 CALB1 CCNE2 CDH17 CDK2AP2 CHKA CHMP4C CHRAC1 CIBAR1 CNBD1 COL22A1 COX6C CPQ CTHRC1 CYP11B1 CYP11B2 CYRIB DCAF13 DCAF4L2 DECR1 DENND3 DEPTOR DPY19L4 EBAG9 ENY2 ESRP1 FABP12 FABP4 FABP5 FABP9 FAM135B FBXO43 FSBP FZD6 GDF6 GEM GLI4 GML GPIHBP1 GPR152 GPR20 GRHL2 GSTP1 HEY1 IL7 IMPA1 INTS8 JRK KCNK9 KCNQ3 KCNS2 KCNV1 KHDRBS3 KLF10 KMT5B LAPTM4B LRP5 LRRC69 LY6D LY6E LY6H LY6K LYNX1 LYPD2 MATN2 MMP16 MROH5 MRPS28 MTDH MTERF3 NBN NCALD NDRG1 NDUFAF6 NDUFS8 NDUFV1 NECAB1 NIPAL2 NUDCD1 NUDT8 OC90 ODF1 OSGIN2 OSR2 OTUD6B OXR1 PABPC1 PAG1 PDP1 PEX2 PIP4P2 PITPNM1 PKHD1L1 PKIA PLEKHF2 PMP2 POLR2K POP1 PSCA PSKH2 PTDSS1 PTK2 PTP4A3 RAD54B RBM12B RGS22 RIDA RIMS2 RIPK2 RNF19A RPL30 RRM2B RUNX1T1 SDC2 SLC10A5 SLC25A32 SLC26A7 SLC45A4 SLC7A13 SLURP1 SNX31 SPAG1 STK3 STMN2 SYBU TBX10 TCIRG1 THEM6 TMEM134 TMEM64 TMEM67 TP53INP1 TPD52 TRHR TRIQK TRPS1 TSNARE1 TSPYL5 UBR5 UNC93B1 UQCRB VIRMA VPS13B WWP1 YWHAZ ZBTB10 ZC2HC1A ZFAND1 ZFAT ZFHX4 ZFP41 ZNF696 ZNF704 ZNF706
Column: Table_4.xlsx-LumB-Regulatory_T-cells
Caption: (561) and Type 2 T-helper cells (539), followed by CD4+ mem T-cells (531 genes). **Supplemental Data Table 4**  Click here for additional data file

Genes (442): AARD ABRA ACE ADAM32 ADAM9 ADCK5 ADCY8 ADGRA2 ADGRB1 ADRB3 AGO2 ANGPT1 ANKRD46 ANO1 ANXA13 APOH APPBP2 ARC ARHGAP39 ASAP1 ASH2L ATAD2 ATP6V0D2 ATP6V1C1 AZIN1 BAALC BAG4 BCAS1 BCAS3 BOP1 BRF2 BRIP1 CA1 CA13 CA2 CA3 CA4 CACNB1 CACNG1 CACNG4 CACNG5 CALB1 CATSPERQ CCDC166 CCDC47 CCN4 CCND1 CCNE2 CD79B CDH17 CDK12 CEP112 CEP95 CHMP4C CHRAC1 CIBAR1 CLTC CNBD1 CNGB3 COL14A1 COL22A1 COLEC10 COMMD5 COX6C CPNE3 CPQ CPSF1 CRISPLD1 CSH1 CSH2 CSHL1 CSMD3 CTHRC1 CTTN CYB561 CYC1 CYP11B1 CYP11B2 CYP24A1 CYRIB DCAF13 DCAF4L2 DCAF7 DCSTAMP DDHD2 DDX42 DDX5 DECR1 DENND3 DEPTOR DERL1 DGAT1 DHCR7 DHX40 DNAAF11 DPY19L4 DPYS DSCC1 E2F5 EBAG9 EEF1D EFCAB3 EFR3A EIF3E EIF3H EIF4EBP1 ELOC EMC2 ENPP2 ENY2 EPPK1 ERBB2 ERLIN2 ERN1 ESRP1 EXOSC4 EXT1 EYA1 FABP12 FABP4 FABP5 FABP9 FADD FAM135B FAM91A1 FBXL20 FBXL6 FBXO32 FBXO43 FER1L6 FGF19 FGF3 FGF4 FGFR1 FOXH1 FSBP FTSJ3 FZD6 GDAP1 GDF6 GEM GFUS GH1 GH2 GLI4 GML GOT1L1 GPAA1 GPIHBP1 GPR20 GPT GRHL2 GRINA GSDMC GSDMD HAS2 HEATR6 HELZ HEY1 HGH1 HHLA1 HNF4G HSF1 HSF5 HTRA4 ICAM2 IGHMBP2 IL7 IMPA1 INTS2 INTS8 JPH1 JRK KCNB2 KCNH6 KCNK9 KCNQ3 KCNS2 KCNU1 KCNV1 KHDRBS3 KIFC2 KLF10 KLHL38 LACTB2 LAPTM4B LETM2 LIMD2 LRATD2 LRP12 LRRC14 LRRC24 LRRC69 LRRCC1 LSM1 LTO1 LY6D LY6E LY6H LY6K LY96 LYNX1 LYPD2 MAF1 MAFA MAL2 MAP3K3 MAPK15 MARCHF10 MATN2 MED1 MED13 MED30 METTL2A MILR1 MMP16 MRC2 MRGPRD MRGPRF MROH1 MROH5 MROH6 MRPL13 MRPL21 MRPS28 MSC MTBP MTDH MTERF3 MTSS1 MYC MYEOV NACA2 NADSYN1 NAPRT NBN NCALD NCOA2 NDRG1 NDUFAF6 NDUFB9 NECAB1 NEUROD2 NIPAL2 NRBP2 NSD3 NSMCE2 NTAQ1 NUDCD1 OC90 ODF1 OPLAH OSGIN2 OSR2 OTUD6B OXR1 PABPC1 PAG1 PARP10 PDP1 PEX2 PFDN4 PGAP3 PHB1 PHF20L1 PI15 PIP4P2 PITPNC1 PKHD1L1 PKIA PLEC PLEKHA2 PLEKHF2 PLPBP PLPP5 PMP2 PNMT POLG2 POLR2K POP1 POU5F1B PPFIA1 PPM1D PPP1R16A PPP1R1B PPP6R3 PRDM14 PRKCA PSCA PSKH2 PSMC5 PTDSS1 PTK2 PTP4A3 PTRH2 PUF60 PYCR3 RAB11FIP1 RAD21 RAD54B RALYL RBM12B RDH10 RECQL4 RGS22 RHPN1 RIDA RIMS2 RIPK2 RMDN1 RNF139 RNF19A RNF43 RNFT1 RPL30 RPL7 RPL8 RPS6KB1 RRM2B RSPO2 RUNX1T1 SACK1A SACK1H SAMD12 SBSPON SCN4A SCRIB SCRT1 SCX SDC2 SFRP1 SHANK2 SHARPIN SLA SLC10A5 SLC25A32 SLC26A7 SLC30A8 SLC33A2 SLC39A4 SLC45A4 SLC52A2 SLC7A13 SLCO5A1 SLURP1 SMARCD2 SMURF2 SNTB1 SNX16 SNX31 SPAG1 SPATC1 SQLE ST3GAL1 STAR STARD3 STAU2 STK3 STMN2 STRADA SYBU TACC1 TACO1 TAF2 TANC2 TATDN1 TBC1D31 TBX2 TBX4 TCAP TERF1 TEX2 TG THEM6 TIGD5 TLK2 TM2D2 TMEM64 TMEM65 TMEM67 TMEM70 TMEM71 TMEM74 TNFRSF11B TONSL TOP1MT TP53INP1 TPCN2 TPD52 TRAM1 TRAPPC9 TRHR TRIB1 TRIQK TRPA1 TRPS1 TSHZ2 TSNARE1 TSPYL5 TUBD1 TYW2 UBE2W UBR5 UQCRB USP32 UTP23 VIRMA VMP1 VPS13B VPS28 WASHC5 WDR97 WWP1 XKR9 YPEL2 YWHAZ ZBTB10 ZC2HC1A ZC3H3 ZFAND1 ZFAT ZFHX4 ZFP41 ZFPM2 ZFTRAF1 ZHX1 ZHX2 ZNF16 ZNF217 ZNF250 ZNF251 ZNF34 ZNF517 ZNF572 ZNF623 ZNF652 ZNF696 ZNF7 ZNF703 ZNF704 ZNF706 ZNF707
Column: Table_4.xlsx-LumB-Type_1_T-helper_cells
Caption: (561) and Type 2 T-helper cells (539), followed by CD4+ mem T-cells (531 genes). **Supplemental Data Table 4**  Click here for additional data file

Genes (446): AARD ABRA ACE ACY3 ADCK5 ADCY8 ADGRB1 AGO2 AIP ALDH3B1 ALDH3B2 ANGPT1 ANKRD13D ANKRD46 ANO1 ANXA13 APOH APPBP2 ARC ARHGAP39 ARL5C ASAP1 ATAD2 ATP6V0D2 ATP6V1C1 AZIN1 BAALC BCAS1 BCAS3 BOP1 BRIP1 CA1 CA13 CA2 CA3 CA4 CABP2 CABP4 CACNB1 CACNG1 CACNG4 CACNG5 CALB1 CARNS1 CATSPERQ CCDC166 CCDC47 CCN4 CCND1 CCNE2 CD79B CDH17 CDK2AP2 CEP112 CEP95 CHKA CHMP4C CHRAC1 CIBAR1 CLCF1 CLTC CNBD1 CNGB3 COL14A1 COL22A1 COLEC10 COMMD5 CORO1B COX6C CPNE3 CPQ CPSF1 CPT1A CRISPLD1 CSH1 CSH2 CSHL1 CSMD3 CTHRC1 CTTN CYB561 CYC1 CYP11B1 CYP11B2 CYP24A1 CYRIB DCAF13 DCAF4L2 DCAF7 DCSTAMP DDX42 DDX5 DECR1 DENND3 DEPTOR DERL1 DGAT1 DHCR7 DHX40 DNAAF11 DPY19L4 DPYS DSCC1 E2F5 EBAG9 EEF1D EFCAB3 EFR3A EIF3E EIF3H ELOC EMC2 ENPP2 ENY2 EPPK1 ERN1 ESRP1 EXOSC4 EXT1 EYA1 FABP12 FABP4 FABP5 FABP9 FADD FAM135B FAM91A1 FBXL6 FBXO32 FBXO43 FER1L6 FGF19 FGF3 FGF4 FOXH1 FSBP FTSJ3 FZD6 GAL GDAP1 GDF6 GEM GFUS GH1 GH2 GLI4 GML GPAA1 GPIHBP1 GPR152 GPR20 GPT GRHL2 GRINA GRK2 GSDMB GSDMC GSDMD GSTP1 HAS2 HEATR6 HELZ HEY1 HGH1 HHLA1 HNF4G HSF1 HSF5 ICAM2 IGHMBP2 IL7 IMPA1 INTS2 INTS8 JPH1 JRK KCNB2 KCNH6 KCNK9 KCNQ3 KCNS2 KCNV1 KDM2A KHDRBS3 KIFC2 KLF10 KLHL38 KMT5B LACTB2 LAPTM4B LIMD2 LRATD2 LRP12 LRP5 LRRC14 LRRC24 LRRC69 LRRCC1 LTO1 LY6D LY6E LY6H LY6K LY96 LYNX1 LYPD2 MAF1 MAFA MAL2 MAP3K3 MAPK15 MARCHF10 MATN2 MED13 MED30 METTL2A MILR1 MMP16 MRC2 MRGPRD MRGPRF MROH1 MROH5 MROH6 MRPL13 MRPL21 MRPS28 MSC MTBP MTDH MTERF3 MTSS1 MYC MYEOV NACA2 NADSYN1 NAPRT NBN NCALD NCOA2 NDRG1 NDUFAF6 NDUFB9 NDUFS8 NDUFV1 NECAB1 NIPAL2 NRBP2 NSMCE2 NTAQ1 NUDCD1 NUDT8 OC90 ODF1 OPLAH ORMDL3 OSGIN2 OSR2 OTUD6B OXR1 PABPC1 PAG1 PARP10 PDP1 PEX2 PFDN4 PHB1 PHF20L1 PI15 PIP4P2 PITPNC1 PITPNM1 PKHD1L1 PKIA PLEC PLEKHF2 PLXDC1 PMP2 POLD4 POLG2 POLR2K POP1 POU5F1B PPFIA1 PPM1D PPP1CA PPP1R16A PPP6R3 PRDM14 PRKCA PSCA PSKH2 PSMC5 PTDSS1 PTK2 PTP4A3 PTPRCAP PTRH2 PUF60 PYCR3 RAD21 RAD54B RAD9A RALYL RBM12B RDH10 RECQL4 RGS22 RHPN1 RIDA RIMS2 RIPK2 RMDN1 RNF139 RNF19A RNF43 RNFT1 RPL30 RPL7 RPL8 RPS6KB1 RPS6KB2 RRM2B RSPO2 RUNX1T1 SACK1A SACK1H SAMD12 SBSPON SCN4A SCRIB SCRT1 SCX SDC2 SHANK2 SHARPIN SLA SLC10A5 SLC25A32 SLC26A7 SLC30A8 SLC33A2 SLC39A4 SLC45A4 SLC52A2 SLC7A13 SLCO5A1 SLURP1 SMARCD2 SMURF2 SNTB1 SNX16 SNX31 SPAG1 SPATC1 SQLE SSH3 ST3GAL1 STAU2 STK3 STMN2 STRADA SYBU TACO1 TAF2 TANC2 TATDN1 TBC1D10C TBC1D31 TBX10 TBX2 TBX4 TCIRG1 TERF1 TESMIN TEX2 TG THEM6 TIGD5 TLK2 TMEM134 TMEM64 TMEM65 TMEM67 TMEM70 TMEM71 TMEM74 TNFRSF11B TONSL TOP1MT TP53INP1 TPCN2 TPD52 TRAM1 TRAPPC9 TRHR TRIB1 TRIQK TRPA1 TRPS1 TSHZ2 TSNARE1 TSPYL5 TUBD1 TYW2 UBE2W UBR5 UNC93B1 UQCRB USP32 UTP23 VIRMA VMP1 VPS13B VPS28 WASHC5 WDR97 WWP1 XKR9 YPEL2 YWHAZ ZBTB10 ZC2HC1A ZC3H3 ZFAND1 ZFAT ZFHX4 ZFP41 ZFPM2 ZFTRAF1 ZHX1 ZHX2 ZNF16 ZNF217 ZNF250 ZNF251 ZNF34 ZNF517 ZNF572 ZNF623 ZNF652 ZNF696 ZNF7 ZNF704 ZNF706 ZNF707
Column: Table_4.xlsx-LumB-Type_2_T-helper_cells
Caption: (561) and Type 2 T-helper cells (539), followed by CD4+ mem T-cells (531 genes). **Supplemental Data Table 4**  Click here for additional data file

Genes (31): ACE APCS CD160 CLCF1 CRP DCSTAMP FADD FGF19 FGF3 FGF4 GATA3 GSTP1 ICAM2 IL2RA KLF6 KMT5B MAP3K3 MILR1 MYC ORMDL3 PARP10 PEX2 PHB1 PRKCQ PSMC5 PSMD3 RORC S100A14 S100A7 SLAMF6 SLAMF8
Column: Table_6.xlsx-Hoja1-Source_PNAS_November_13_2018_115_46_E10988-E10997_first_published_October_29_2018_https_doi_org_10_1073_pnas_1808790115
Caption: in the whole group of breast tumors and by cancer subtype is described in **Supplemental Data Table 6**  Click here for additional data file

Paper: PMC9476651 (part 1 of 3)
